Paper: PMC6757290
Gene lists read by software from the paper's tables and supplementary files (Rummagene). Names were converted to human gene symbols, whatever the organism studied; row order is not kept.

Column: ol-18-04-3974.nxml--Target_gene_pathway
Caption: an effective curative strategy by upregulating the expression of p53, a modulator of apoptosis. **Table III**  Tumor-promoting miRNAs and their respective target genes or signaling pathways in oral cancerPPP2R5A,Wnt (+)PUMATIMP3PTENPTEN, Akt (+)UBE2BMTSS1SMAD7CHD9, WRNCAMK2N1BARX2NLK, NF-κB (+)GRAP, Ras-ERK (+)PDCD7SFRP1, Wnt/β-catenin (+)CADM1TCF-12
Genes (11): BARX2, BBC3, CADM1, CAMK2N1, MTSS1, PDCD7, PTEN, SMAD7, TCF12, TIMP3, UBE2B
